Source: Rummagene, which extracts columns of genes from supplementary tables. Genes are given as human symbols even where the study used another organism, and not in the table's order.

Genes (14): PALB2, NRG1, ATM, PTEN, AKT1, ARID1A, MTAP, SMAD4, TP53, KRAS, MYC, GNAS, BRAF, EGFR
Column: main.nxml-Table_2-Alterations_n

Genes (13): GNAS, AKT1, ATM, KRAS, MTAP, MTOR, PTEN, TP53, BRAF, ARID1A, EGFR, MYC, SMAD4
Column: mmc2.docx-0-label

Paper: PMC12670093
